Paper: PMC8184915
Source: Rummagene, which extracts columns of genes from supplementary tables. Genes are given as human symbols even where the study used another organism, and not in the table's order.

Column: 41598_2021_Article_90950.nxml--Proteins
Caption: qPCR Super Mix (Trans Gen Biotech, China) and the Bio-Rad C1000 Thermal Cycler. Table **2**  Primer pairs’ sequences of mice genes used in RT-qPCRGAPDHTG2IFN-γIL-4IL-5IL-17AIL-9IL-1αTNF-αIL-6IL-8IL-10COX-2mPGES-1EotaxinMCPT4MCPT5MCPT6MCPT7CCL2CCL5VACM-1SCFc-KITP2X2P2X3TRPA1TRPV1TRPV4
Genes (18): TRPV4, IL6, IL4, TRPV1, P2RX2, CUL5, TRPA1, CCL2, CCL5, IL17A, GAPDH, PTGS2, KITLG, IL9, IL10, P2RX3, IL5, PTGES
